Gene lists read by software from the paper's tables and supplementary files (Rummagene). Names were converted to human gene symbols, whatever the organism studied; row order is not kept.

Genes (48): ABCC10, ACAP2, ANO4, BYSL, CAPS2, CYP1A1, DCHS2, DISP1, DYSF, FGD4, FLG, FN1, HSPG2, KCNG4, KDM5C, MAGEB2, MED12, MEF2D, MPP3, NALF2, NBEAL2, NOD2, NOP2, OBSCN, PALLD, PCDH19, PDK3, PLXND1, POM121, PYROXD2, RASEF, RIF1, RIMS2, ROS1, RP1, RYR1, SCAF11, SLC2A11, SLX4, SYCE3, TANGO6, TMEM202, TTN, TUBGCP2, VWF, ZNF28, ZNF469, ZNF596
Column: gim201768x1.xlsx-All-Unnamed_8
Caption: Click here for additional data file

Paper: PMC5763157
